Gene lists read by software from the paper's tables and supplementary files (Rummagene). Names were converted to human gene symbols, whatever the organism studied; row order is not kept.

Genes (98): ABCC1, ADAM22, APOL1, BMAL2, C2CD4A, C2CD4B, CARD16, CASP8, CD274, CD40, CD55, CD93, CFB, CFI, CLDN2, COL6A3, CSF2RB, CSF3R, CXCL1, CXCL3, CXCL6, DAPP1, DERL3, DRAM1, ELL2, ENTPD5, EVA1A, F2R, FAM167B, FFAR2, FUT8, GBP1, GBP2, GBP4, GPR4, GRINA, HIF1A, ICAM1, IDO1, IFIT3, IGLL5, INTS6L, IRF1, KCNA3, KYNU, LAP3, LAX1, LILRB2, LPCAT1, LYN, MAP3K8, MEFV, MEI1, MZB1, NAMPT, NCOA7, NMI, OAF, OLFM4, PARP14, PARP9, PDE10A, PDPN, PFKFB3, PI3, PIK3R3, PIM2, PLEK, PLEKHO1, PPARGC1A, RAMP3, S100A8, S100A9, SACK1A, SBNO2, SELENBP1, SERPINE1, SHISA5, SLC26A2, SMIM14, SMOX, SOCS1, SOCS3, TAP1, TCAF2, TEF, TIMP1, TNFRSF10C, TRIM69, TYMP, UBE2L6, UNC13D, VAV3, VWA1, WARS1, XBP1, ZC3H12A, ZYX
Column: mmc3.xlsx-IBDInf_Pancolonic_UC_KDA-Data_for_Figure_6f
Caption: Supplementary Table 21

Paper: PMC7516468 (part 9 of 9)
